Paper: PMC6701926
Source: Rummagene, which extracts columns of genes from supplementary tables. Genes are given as human symbols even where the study used another organism, and not in the table's order.

Column: elife-44288-supp1.xlsx-Sheet1-Unnamed_1
Caption: selected with puromycin at a final concentration of 2.5 μg/mL. Protospacer sequences are in **Supplementary file 1**  Protospacer sequences
Genes (9): CUL5, DPH1, PMAIP1, RNF7, SEL1L, ST3GAL4, SYVN1, UBE2F, UBE4A
